Paper: PMC9881958
Source: Rummagene, which extracts columns of genes from supplementary tables. Genes are given as human symbols even where the study used another organism, and not in the table's order.

Column: media-2.xlsx-Table_1_Derived_hypoxia_signal-Table_S1_List_of_Hypoxic_Signature_Genes_derived_from_Hypoxic_MSCs
Caption: 90% of cells with high expression of the hypoxic gene signature (which includes VEGFA, **Supp. Table 1**)
Genes (179): CA12 SLC35E1 SPRY1 PDK1 IRF2BP2 CMIP FOXP1 JARID2 FGFR1 HILPDA PLIN2 BNIP3 LRRFIP1 SLC16A3 RIOK3 PPP1R3B SHB RLF SLC5A3 DDX50 ALKBH5 WFDC3 ZFP36L1 GPT2 PFKP PLAUR CA9 NRN1 CDCA2 SLCO4A1 MAPK7 GPI SLC2A3 MXD1 PDE4D FKBP8 METRNL ADM ZP1 NUP58 TMEM165 POFUT4 SEMA4B SLC16A1 SLC25A36 P4HB EGLN1 LGALS8 KLF7 IMP3 VKORC1 WFDC10B SYT7 POLR2H WDR54 DARS1 TNIP1 LONP1 NUMBL ELL2 TFRC SAP30 ZNF160 PERM1 INSIG2 SLC2A1 HK2 NFIL3 RBPJ TNFRSF10B LRIG1 PGAM1 FLNB PPME1 DDIT4 RRAGA AK4 RAB20 RORA SH3BP5 ZEB2 FAM162A GPRC5A SLC6A8 DNAJB2 PFKL PFKFB4 BHLHE41 ANKRD37 ACAP1 FAM219A DHX40 NFE2L1 DPYSL2 TPBG TMEM158 ALDOA MIMS1 CLEC11A RNF187 STC1 GYS1 PGM1 BACH1 FAM13A APLN SLU7 ERO1A MME ALDOC LNPK BHLHE40 PERP CILK1 YEATS2 ABCA1 SDC4 BNIP3L HAS2 PNRC1 SRD5A3 SFXN3 SESN2 ARLN VEGFA ANO6 WDR45B UGP2 KCNMA1 LIMS1 KCTD9 TMEM45A COX20 RNMT SMS E2F7 RELA MAPK6 ZNF292 NDRG1 PAIP2 ENO1 ZMYND8 PLOD2 TREM1 PFKFB3 MYO1E KDM2A PLOD1 RNF24 ENO2 KCTD11 DIPK2A PAG1 SNX33 KDM4B PLAGL1 KDM5B UAP1 IPMK GBE1 MAP2K1 P4HA1 PGK1 ANKRD12 LDHA OGA MXI1 ITPR1 ATXN1 CSRNP1 ERRFI1 MSANTD3 WSB1 BTG1 PPP1R13L KDM3A ANGPTL4 SPAG4

Column: media-5.xlsx-Table_4_Vascular_Regenerative-Table_S4_List_of_VRS_genes_and_their_classification_as_secretory_protein_surface_protein_or_transcription_factor
Caption: MSCs in Figure 4e, we derived a consensus set of 153 genes (Fig. 4h; **Supp. Table 4**)
Genes (150): CLMP MACROH2A1 COPRS HMGXB3 RACK1 GSN ELN CRLF1 KDELR3 IGFBP5 DOK5 DRAP1 S100A4 CCDC85B RBPJ SERPINE1 LRP1 EPS8 HGF SCUBE3 PAPPA CD248 PTGIS HSPB6 RPL22L1 ARHGAP22 PTGER3 PDLIM4 RPL37 RPS14 TCF7 AKAP12 COL1A2 CAMK2N1 CTSB F2R PMP22 CXCL12 NPM1 RPS23 P4HA2 LY6E ID2 COL1A1 SBSN PRRX2 NREP METTL9 OLFML3 CDH11 JAK1 VCAN SULF1 ADAM12 SYT7 COL6A3 LGALS1 ANXA2 RCN3 SRGAP1 UBL3 MT1E TBX2 CBLB ABI3BP PDLIM2 COLEC12 PDGFRB SPARC WNT5B TCEAL9 KCNN4 CA12 RPL10 IGFBP6 CTHRC1 MT1M RPL26 HMOX1 ENPP2 MAP1B MAP1A MTSS1 SEMA7A MOXD1 PTGS1 IL13RA2 POU2F2 FGF7 CRABP2 CLU MCFD2 CACNA1A ENPP1 DSP ADAMTS1 CXXC5 FN1 VKORC1 NPR3 RECK EEF1A1 HMGA2 VIM FRMD4A SCARA3 NDUFAF2 MFAP5 FBLN1 VDAC1 HTRA1 COL5A1 DUSP1 BAALC MYO10 TRIO ISLR DAB2 FOS KLF6 C1R ATP2B4 ERGIC1 COL6A2 RARRES1 LTBP1 FST CAVIN3 EMP1 SCD HAS2 TGFBI RAB3B EFEMP1 LXN SMIM3 TIMP3 THY1 ECI2 FADS1 LY6K COL6A1 C1S GREM2 LTBP2 LMNA ABHD2 TIMP1 SERPING1 CAV1

Column: media-4.xlsx-Table_3_MSC_cluster_marker_gen-Table_S3_List_of_genes_marking_the_clusters_in_Figure_4f
Caption: secretion, the VEGFA transcript ranked lowly in the normoxic cells (rank 13,323, Fig. 3i, **Supp. Table 3**)
Genes (8): C3 C7 C5 C6 C9 C12orf57 C4A C2
